Paper: PMC13771120
Source: Rummagene, which extracts columns of genes from supplementary tables. Genes are given as human symbols even where the study used another organism, and not in the table's order.

Column: 41467_2026_78454_MOESM6_ESM.xlsx-Fig4g-Figure_4g_gene-disease_cosine_vs_literature-overlap_significance
Genes (390): NEUROD2 TAAR6 SCN2A GRIK1 IL36R STAT6 MTNR1A PLN GABRD DRD1 INSYN2A IL17RC HTR7 NKX1-1 HTR1A RGS7 FAM120B GPR88 ZNF516 SIRT4 SPX CRHR1 PPARA PRCP IL18BP ENPEP EDNRA GABRR2 IGF2 HTR2B CHRM2 GABRB3 FFAR1 NMI IL20 FFAR3 YWHAG FGFBP2 NISCH GFI1 AGTR2 BMAL2 SEMA3A GABRA2 EBI3 SGK1 PER3 ALK AKAP13 PHB1 SOX9 MAS1 PPARGC1B IL17RA PRKCB NPAS2 GRM1 DBH ADRA2A CIDEA NR1D1 ADD3 GDF15 GSK3A ASIC1 KCNJ11 IL17F WNK4 TBX21 SIRT1 FOXJ1 ATP2B1 INSR TSLP PRDM16 SOCS7 PLIN1 CRY1 HTR3D LAMP5 RPS6KB1 ATF5 PWWP2B AKAP7 NCOA2 PMCH LYPD1 IL10 OPRL1 NETO1 GNB5 RGS2 ADISSP LEPROT MTOR LEP GPR153 ADIPOR2 CNTNAP4 AKT1S1 IL22 IL1B NMB YWHAH TRPC4 FRMD3 IL36RN BMAL1 OPRPN PRKAA2 TPH1 IL31RA IL37 C1QTNF12 IL27 DLK1 TBX3 STAT1 OPRM1 PPARD ATP1A2 GHRL MYLK IL1RN CYSLTR2 HCRT GPR61 PM20D1 THBS1 SCPEP1 FFAR4 IL18 CAVIN1 CLOCK ADRB2 NOS1AP IL33 IL4 PRKAB2 CD36 NPPA METRNL PRKAG3 IL13 GRIA1 IL33R KCNN3 NR3C2 PDPK1 FOXK1 ANO1 KCNMB1 ARID5B ADCY6 CACNA1H IL36G GRIK2 PDYN AGTR1 OPRD1 GNB3 APPL2 PER1 GPER1 IL12RB2 PASK HOXB5 FTO UCN PNLIP LYNX1 PLIN2 CCL13 NMBR GRIN2A IL36B GPR83 AGTRAP PRKG1 IFNGR2 AKT1 SESN3 GRP CYSLTR1 DRD5 IL38 ALOX5 IFNLR1 KBTBD2 ADRB1 GABBR2 DRD3 PRLHR GALR1 TBX19 REN RPTOR MS4A2 ACE JAZF1 DRD2 LYRM1 SORL1 ELF4 CCL26 SFTPC PPARGC1A NOCT CNR1 CACNB1 MAOA CRHR2 GPS2 NPAS4 FOXO1 FGF21 PRG3 CACNA1C EDN2 EDN1 PDK4 GPR158 GRK4 CAMK2N1 UTS2B CTBP2 GRIK3 PHF14 IL15 PPARG MTCL2 FAM13A CHIA STAT4 HRH1 CCDC71L AGT CACNA1D SLAMF1 SPEG HSPB6 HTR1F ADRA2C NCOA1 ID2 IL12RB1 EOLA1 PRRT1 IL13RA1 ZBTB7B MUC5AC PPP1R1B GRIP2 PTGER2 GRM6 NKX3-2 NR4A2 GATA3 KCNC2 SLC6A4 GRIN3B CMIP CACNA1A KCNA1 PRKAB1 IL17A KCND1 PTGER1 SERTAD2 GPR180 GRPR IL19 KCNH5 BPIFA2 GATA6 THRSP IGF1 FOXK2 NPB RORA PER2 HTR4 IFNL3 IL9R IL23R GNAI3 GALR2 FLCN GRIN2B TBXA2R KCND2 GRM2 SHISA7 IL18RAP NPSR1 IL25 VSTM2A SUV39H1 CACNA1G KCNS3 OXSR1 GNA11 BPIFA1 GLRA1 PIEZO1 NALCN KCNB1 NOS3 IL1R2 POPDC2 ADIPOR1 GABBR1 HTR2A KCNJ3 CRY2 GABRG1 ANKRD26 GCG MUC7 GABRA6 STAT3 GRM4 SRGAP2C FCER1G KCNE2 SCGB3A2 LEPR GRIN2C GPR78 CXCL8 APLNR BDNF CAMK2D CHI3L1 IL36A NR4A3 GJA4 CEBPA DRD4 GRIA2 IL4R ADM IL23A HRH4 HTR2C FOXF1 OPRK1 PRG2 SHANK3 IRAK3 FOXP1 PRKCE MLYCD GRK2 CCDC59 ZNF804A ADRA1A ADRA1B IL5 SCN1B OXGR1 NPPB HTR1B PTGER4 PRKAA1 BSCL2 GPR52 SCD5 PTGDR2 GRIA3 ADRB3 IL12B KCNQ1 GRM5 GPR25 ARHGAP42 HADH CACNA1I HCFC1 SIRT3 GABRA4 CACNB4 IL22RA2 ANGPTL4 GABRA3 NPBWR2 CSF2 GRIA4 PRKACA GNAL

Column: 41467_2026_78454_MOESM6_ESM.xlsx-Supp_BM25_pairs-Supplementary_LitGene_vs_BM25_literature-overlap_per_gene-disease_pair
Genes (365): MIF MMP9 NGF PGF EDNRA F7 IL6 KIF5C CYP4A11 GSTM3 POMC MBD2 ADRA2B MED15 CLCA1 GAD1 HLA-B C3AR1 IL15 LPL NPSR1 NPHP3 SORBS1 IL27 CNTNAP2 NTSR1 MKKS APOL2 MPO TLR1 CYP2C9 DNMT3B IL12B CRH SCGB3A2 ADD1 HMOX1 PTGDR2 PDP1 ADD2 CRHR2 FTO CCKAR PPP3CC XDH GRM8 ABCG8 HTR2A SOD1 PTK2B WNK4 CCR3 CTNND2 BCL11A SERPINF1 TRHR TLR2 BDKRB2 SLC2A1 IL13 EPHX2 PAK1 ABO ADRB3 FABP3 MTTP CCL2 DTNBP1 BMAL2 PPP1R1B INVS CD40 CTLA4 ADAM33 NQO1 KCNN3 TBXA2R GRIA4 CCL11 ACSL3 TRPV3 CD86 EDNRB CDK4 CCL26 GRIN2A CLU LGALS3 SCGB1A1 L1CAM ADORA1 IL1RN INPPL1 GSTP1 GATA5 APOC1 GHSR GNB3 HTR2C PTGS2 IGFBP6 PPARG GCH1 PGR NPPC GHRL SGK1 HK1 FCGR3A FAAH VEGFA RTN4R GPX3 DISC1 NTRK1 MEFV ARG1 HGF FOXP2 DBH HDC CYSLTR1 IL33R TLR10 NCOA3 SLC6A4 CADM2 CHI3L1 PON1 KLK1 CX3CR1 ARG2 IL5RA LOX TH PTGIS CHML ADRB2 EGR1 LEP CYBA CHIA GSTM1 KIF6 ACE LRP8 IMPA2 TPH1 UCP3 IL6R CCL24 CACNA1I NR3C1 MS4A2 CHRM2 ADRB1 MRAP2 HSPA1L C5 ENPP1 IL4R TGFB1 AGRP S100B CLCNKB CYP2D6 ANK3 ACE2 PLA2G7 NOS1 CDH1 AVPR1A ACP1 ALOX5AP HSPA1B SLC25A27 WNK1 COL6A3 TACR2 TLR9 HSD11B2 BDNF GCK DRD1 HSPA1A BRCA1 AKT1 TLR3 NOS2 XRCC3 RETN BBS2 SLC6A2 HSD11B1 MUC2 ADA COMT CNTF NPPB ALOX5 CIDEA HLA-DPA1 NTF3 CYP27B1 NOS3 BBS4 NMB UFD1 TNC HLA-DRB3 DPP10 GFPT1 OGG1 CNP XRCC1 GRIN2B SLC18A1 LTA ADORA2A ATP1A2 HMGCR HLA-DPB1 PARP1 PLIN1 IL10 NPY GSK3B MMP1 CLDN5 NR0B2 RAMP2 FYN PPARGC1B IL4 UCP2 THBD MYLK AGXT2 MTR CXCR3 EDN1 IL18 ABCC8 IGFBP2 DDAH1 CAPN10 ARHGAP18 NMU P2RY12 CSF3 GSTA1 CYFIP1 CYSLTR2 CHL1 PNMT SLC6A3 NR1H2 IL3 AR CCL5 ITGA8 MTHFR FFAR4 GIPR HNMT HPS4 CNR1 CORIN IRAK3 AGT IL13RA1 NAT2 F2RL1 MUC7 ESR2 HK2 MBL2 IL21 OPRM1 CHRM1 CYP2J2 GAD2 CYP11B2 SFTPD DIO2 ATN1 HLA-DRA CD14 ABCA1 MOV10 FZD3 KDR FOXP1 TAP1 PRLHR UCP1 SERPINE1 ANGPT1 ADCY3 TLR6 AGER FABP2 APOD ADRA1A PAICS VDR NCSTN HLA-DQA1 HLA-DRB1 CCR5 HLA-DQA2 IL18R1 CHRNA7 ITGB3 IRF1 FGF1 DAOA NPY2R CAT LIPE DRD3 NOD1 CHGA HTRA1 CCR2 IL16 MC4R KCNMB1 GIP IL1A MMP2 HP CYP2R1 SLC8A1 EPHX1 IL5 EDN2 WNT10B IL17A IL2RB IL2 DRD2 TLR4 SYN2 F11R NR1H3 BDKRB1 C3 BRD1 SOD2 DEFB1 PCSK1 UCN2 ALDH2 NOD2 AGTR1 LEPR NOTCH4 VHL ELP1 IL1B CRHR1 GSTT1 REN HLA-G
